Paper: PMC12434922
Gene lists read by software from the paper's tables and supplementary files (Rummagene). Names were converted to human gene symbols, whatever the organism studied; row order is not kept.

Column: 12894_2025_1914_MOESM1_ESM.pdf-3-Unnamed_0
Genes (7): DOC2A PPFIA4 HSF4 INHBB ST8SIA4 ESM1 CKLF

Column: 12894_2025_1914_MOESM1_ESM.pdf-3-Unnamed_1
Genes (6): GJA4 PLCL1 DNASE1L3 DACH1 CDH13 FAM107A
